Gene lists read by software from the paper's tables and supplementary files (Rummagene). Names were converted to human gene symbols, whatever the organism studied; row order is not kept.

Genes (5): IFIT1, ISG15, IFIT2, IL6, CXCL2
Column: DataSheet_1.docx-2-Gene
Caption: Bacterial strains and plasmids used in the present study are shown in **Supplementary Table 1**  Click here for additional data file

Paper: PMC10266283
